Paper: PMC3789447
Source: Rummagene, which extracts columns of genes from supplementary tables. Genes are given as human symbols even where the study used another organism, and not in the table's order.

Column: IJCB2013-153634.nxml--Gene
Caption: examples of these types of mutations affecting critical genes in the DDR (see also **Table 1**)  List of DDR-related genes found to be aberrantly spliced in several cancer typesBRCA1BRCA2ATMMRE11ATRXPADNAPKMSH2 and MLH1CHEK2
Genes (8): ATR, XPA, ATM, MRE11, BRCA1, PRKDC, BRCA2, CHEK2
